Paper: PMC7759383 (part 1 of 2)
Gene lists read by software from the paper's tables and supplementary files (Rummagene). Names were converted to human gene symbols, whatever the organism studied; row order is not kept.

Column: elife-63060-fig7-data1.xlsx-Fig_7B-Unnamed_0
Caption: Raw data for RT-qPCR assays shown in Figure 7
Genes (5): SOX17, FOXA2, POU5F1, RPL13A, CXCR4

Column: elife-63060-supp1.xlsx-B-B_525_with_significant_fold_changes_in_expression_in_response_to_F7L6_Genes_are_listed_alphabetically
Caption: Clustering of significantly differentially expressed genes (1814 genes, Figure 3—figure supplement 1, **Supplementary file 1A**)  RNA-seq data set for all significantly differentially expressed genes in hPS cells (H1/WA01) treated with F7L6, Wnt3a, or CHIR.(A) Reads per kilobase per million mapped reads (RPKM) values for 1814 genes with significant fold changes in expression in response to F7L6, Wnt3a, or CHIR. (B) 525 genes with significant fold changes in expression in response to F7L6. (C) 708 genes with significant fold changes in expression in response to Wnt3a. (D) 1646 genes with significant fold changes in expression in response to CHIR. (E) 428 genes overlapping in F7L6 and Wnt3a treatments, with significant fold changes in expression. (F) RPKM values for 805 genes with significant fold changes in expression in response to F7L6 or Wnt3a. (G) 1009 genes unique to CHIR treatment, with significant fold changes in expression. (H) 391 genes overlapping across F7L6, Wnt3a, and CHIR treatments, with significant fold changes in expression. (I) 411 genes overlapping in F7L6 and CHIR treatments, with significant fold changes in expression. (J) 617 genes overlapping in Wnt3a and CHIR treatments, with significant fold changes in expression. (K) 77 genes unique to F7L6 treatment with significant fold changes in expression. (L) 54 genes unique to Wnt3a treatment, with significant fold changes in expression
Genes (501): FOXA2, FBN2, HLA-DOA, MYLIP, NFKBIA, UQCRB, COL5A2, S1PR3, ACADSB, PRKX, CNKSR3, CIRBP, ACHE, COPS9, ROMO1, KCNG1, PFDN2, PALM, DBI, SALL3, DYNLRB1, APOC1, CNTNAP2, KITLG, HES3, BTBD17, NDUFA3, TUSC1, DKK4, CAP2, NEFL, FAM184A, ATP5MC2, SULF2, SMPDL3B, DSEL, SUCLA2, MT1G, EPB41L3, SERPINF1, ATP1A2, HAS2, CDKN1A, TNRC18, SOX3, TGFB1, FGF8, CPT1A, FZD7, PODXL, DIPK2A, CLDN11, QPCT, MFGE8, RAB20, GNG12, NECTIN3, PLAAT3, RASL11B, HESX1, CA2, PERP, SFRP1, TUBB2A, FGF17, SERF2, CHAC1, CDH2, ARHGAP29, UBE2C, KRT10, SFN, COX17, ARAP3, PCDH18, PCDH10, VAMP5, CER1, GLS, RNF122, USO1, TTC39B, MMP2, CNMD, FGFBP3, SNRPF, RAP2A, RBBP7, CXCR4, COL5A1, CPT1C, SMYD2, MSI1, ATP1A3, SERPINB1, VAMP8, FDXR, EPHA2, PHC1, NXN, ROR2, MYL9, NIPA1, GPR37, GAD1, TMT1A, ACTA1, LGALS1, STMN3, TUBB2B, KHDRBS3, TLE1, MEIS3, MYORG, PHLDA2, MOSPD1, PREX1, CDC42EP1, TBXT, KAT7, ITGA5, SELENOH, ARL4C, LAMTOR5, COL1A2, DPM3, BICDL1, MIXL1, TSTD1, PKDCC, TCHP, EFNB1, SHISA2, C1orf35, HEBP2, TNFAIP2, LRIG3, MAGEB17, FLRT3, FAM167A, VSIG10, TAGLN, PCDH1, BMP2, NOCT, MATN3, DHRS7B, MT1F, LSM7, NTS, TMEM123, PLXNA2, PINK1, TSPAN12, LEFTY2, JPH4, GPR160, LHX1, PIK3CB, PPM1B, HAPLN3, PDK1, SERPINB6, DSP, ATCAY, JADE1, PPP2R2B, GSC, PIK3R1, SERINC5, SAT1, RABGAP1L, FLNC, CBR3, EOGT, ENTREP1, AUTS2, PLPP3, TTC39C, ARHGAP40, PRDM14, HSD11B2, ELL2, PPP1R1A, GADD45A, FGF4, CCNL2, H1-0, JUN, LARP7, COXFA4, CCDC167, S100A10, PPP1R3B, DUSP6, ATP2A3, ANXA3, BEND4, TMEM125, LAMB1, LINGO1, TERF1, ITPK1, NPTX2, ZBTB3, CORO2A, APCDD1, PCSK9, DNMT3B, SOX17, THBS2, FHL1, SERPINB9, COX6C, MAP1B, PPP1R16A, ACSS3, ATP5MJ, ARHGEF10L, RPP25, HMOX1, MYL7, ABCD1, IDO1, DTWD2, NKX1-2, HSPB1, FAM89A, DACT1, COX8A, LRRC3, MAPK7, FOXB1, SLC39A8, LFNG, COX7C, AASS, CHST8, GMPR, SELENOK, COL13A1, ADRA2C, MID1, NEDD8, PMEPA1, MGST3, S100A11, SLC7A8, C12orf57, MYCN, RND3, BTG2, IFITM2, KEL, HAS3, TOMM7, SHISAL2B, RBP1, MRC2, TNC, NLGN4X, CCN2, RAB38, LEFTY1, SNRPD2, IFITM3, FAM241B, PXYLP1, PDZD4, NEFM, POLR3G, TMSB15A, KLF5, RGMB, NATD1, S100A4, UBL5, ID2, B3GNT7, SIPA1L2, ZIC3, RPRM, FOXO1, S100A6, TES, RAB32, RHOU, MYCT1, ROR1, ADAM19, SLC7A3, NSG1, KCNK5, VANGL1, CHCHD10, PTPN14, RHOB, DKK1, CCDC3, EPHA4, HAGH, SP5, PGBD5, PHLDA3, CYP26A1, IL13RA1, ANKRD33B, AADAT, SP8, ADM, FAM124A, COX6B1, TRIM36, CNFN, SMAD7, GPR176, CCDC90B, ZIC5, CHFR, UXT, SAMHD1, PHLPP1, WARS1, DDB2, JMJD1C, RSRP1, PFN1, CRIP3, STOX2, KIF21B, ANKRD13A, SALL2, NUDT15, MFAP4, GDPD2, H2BC12, FST, GPM6B, NDUFB1, NTN1, SLC16A13, KLHL17, WLS, MACROH2A2, CELSR2, F2RL1, ARSL, CAVIN3, HES1, PLAC9, EPOP, COX5B, TRAPPC1, RARRES2, CNIH3, CD1D, PDZRN3, SPART, ANXA2, CACNG7, ATP5MC1, UROD, ARHGAP23, POU3F1, B9D1, ERBB2, COL6A1, EPPK1, CPE, H1-2, PMAIP1, SLC7A5, PIPOX, CHST7, MT1H, ALDH3A2, S100A13, PIN4, GADD45B, SLC29A1, ITGA6, PRKAR2B, RHPN1, BCAR3, PFDN5, FAM174B, STRN3, ATP5F1E, TP53I11, WNT3, SERPINE2, TAGLN2, ZNF398, CCKBR, CHGA, TMEM106C, TMA7, NR6A1, IFITM1, EGR1, MERTK, PGM1, ATP5MF, PLSCR1, JARID2, CEMIP2, DUSP4, RFLNB, ZNF121, CAMKV, APLNR, TENT5B, PAXX, TBL2, AXIN2, FZD8, FKBP9, CLMP, POLR2L, H2BC9, BACE2, TBC1D2, REEP4, RASGRP2, SLIT2, EIF2AK4, LRRN2, TNNC1, P3H2, AMOTL1, GDF3, SEPHS1, PHPT1, PCNX2, ERRFI1, TSPAN18, LRRN1, MGST2, ARL4D, ARRB1, AP3B2, DPYSL3, ENC1, KCNK12, PRDX2, ID1, ANKRD13B, CAV1, NUAK1, GSTO1, GAP43, ARL4A, CST1, WFDC2, DAB1, OTX2, FNDC10, UTF1, CPXM1, GATA6, CRABP2, MDK, ATP5PF, CALCR, SRSF5, BNIP3, NODAL, COL6A2, RHBDF1, NDUFA1, ZDHHC22, PIM2, AMOTL2, PSME1, IQSEC2, CBLN1, ZHX2, HAGHL, FBXL14, ZNF775, COX6A1, FOSL1, PLOD2, THY1, USP44, EOMES, LRP8, CDA, KIFC3, NFU1, GAL, KLHDC7A, CALB1, IER3, ARC, RNF19A, MT2A, DCLK1, ADAMTS1, TRIML2, SOX9

Column: elife-63060-supp1.xlsx-C-C_708_with_significant_fold_changes_in_expression_in_response_to_Wnt3a_Genes_are_listed_alphabetically
Genes (686): ANKRD33B, FGF18, RASL11B, FZD5, RBBP7, RREB1, KITLG, DACT1, PLAAT3, ARRB1, SHISAL2B, HOOK1, RARRES2, RPRM, STARD10, ZNF398, RAB32, AMOTL1, ATP5PD, PRDM14, ASPHD1, HLA-DOA, PLPP3, RGCC, PDK1, BMP2, CNKSR3, TUBB2A, CDKN1C, TTC39B, MID1, SLC29A1, CACNG7, PRIM1, SOCS1, GRM4, FSCN1, SH2B2, BAMBI, CBLN1, CLMP, BCAR3, KLHDC7A, ARL4A, ACHE, GSC, TRIB1, SERPINE2, CDC42EP1, MFGE8, STOX2, MSI1, COL1A2, F2RL1, CD74, MDM2, RNF24, TMEM177, PLSCR1, MAN1A1, ENC1, B3GNT7, DSEL, ACTA1, SCAMP5, KIF26A, SERINC5, ZDHHC2, NATD1, MT1H, FOXD3, MFAP4, RAB38, SFRP1, CPD, SALL2, OLFML3, PDLIM5, VIM, ABHD17B, SERPINE1, GNB4, FOXO1, AUTS2, INPPL1, AKAP1, SOX3, MSX1, NLGN4X, CLU, ARHGAP45, LRRC3, CAMKK2, ITPK1, KRT19, TUBA4A, DUSP23, CD1D, NOCT, WNT3, SESN3, HMOX1, RCN3, TENT5B, LDB2, BNIP3, PODXL, STMN3, RAB20, MEIS3, TGFB1, CEMIP2, WNT5B, COL6A1, SCG3, PGM1, EHD2, PINK1, ZIC3, NTN1, CELSR2, EPHB2, RHOU, DCLK1, EFS, GLS, PDHB, DTWD2, FKBP9, GPM6B, ATP1A3, TCN2, ARHGAP40, PHLDA3, IFITM3, NKD1, CST1, MAP7D1, MYL7, ROR2, PCDH10, TMTC4, SERTAD3, FKBP14, IKBIP, CHAC1, CD99, CAMKV, TSKU, PRKX, ATP1A2, ID2, MATK, PLXNA2, ADAMTS1, RPP25, GPR176, FBXL15, MAL2, FBXL14, VCAN, H2AC6, SEPTIN3, PALM, NTS, CPE, SULF2, SAMHD1, TLE1, BEND4, JUN, CNTFR, ERVMER34-1, AP3B2, NFE2L3, RBP1, ID1, GALNT14, EFNB1, NFKBIA, POLR3G, NUDT15, AADAT, SOX9, ARAP3, TNRC18, BMP4, ADAM19, CCDC90B, FST, TTC39C, EIF2AK4, SYNGR1, OLFM1, TBL2, RMND5B, RIMS4, TUBB2B, FBLL1, MANEA, CNTNAP2, TBXT, GJA1, ZSCAN2, CCDC167, FLNC, NIPA1, ITGA5, FGF13, CCKBR, CYB5A, VENTX, IDO1, ACADSB, IFITM1, PCDH1, AK4, FGFBP3, LCK, PGBD5, FOXB1, TCEAL2, RESF1, ADM, PHLDA2, MYC, ACSL4, UGP2, SUCLA2, ATCAY, EFEMP1, CACHD1, MT1F, RNF122, PRMT2IP, EEF2K, B4GALNT3, RHOB, SMPDL3B, HESX1, EPOP, ENTREP1, ELL2, GDPD2, QPCT, AMOTL2, FGF4, KLF5, SLC7A5, TERT, NKX1-2, CPT1C, KCTD2, CYP1B1, KHDRBS3, PHLDB2, HAGHL, SLC7A3, CHST7, ABCD1, SFN, PMAIP1, PLEKHF1, AASS, CPXM1, DNMT3B, ACOX3, PELI2, GATA4, CALCR, MOSPD1, KIF21B, CLDN10, CRABP2, KIFC3, SP8, DAB1, GAS2L1, EPHA2, ZNF589, CNIH3, GAD1, APCDD1, PHACTR2, FAM174B, KBTBD8, CA2, DUSP16, SOX2, NUAK1, CHFR, TFDP2, HAPLN3, NXN, GFPT2, SLIT2, FHL1, CORO2A, FDXR, PIM1, MATN3, OLFM2, IL13RA1, CDA, SLC7A8, NFU1, RGS16, MRC2, LRRN1, SALL3, TM7SF2, MMP25, EPHA4, IL17RD, PTPRZ1, SLC35F6, NRARP, ZHX2, CTDSP1, VANGL1, SMYD2, ACSS2, MIXL1, ID3, UNC5B, RND3, SLC7A11, FGF17, DPYSL3, TLE3, TCF7L1, ERBB2, SOX17, GATA6, PLAC9, A4GALT, DPPA4, ELFN1, KLF6, GDF3, PCDH18, COLEC12, NUP210, LEFTY2, NEFM, TMEM132C, FOXP4, PPM1B, TUSC1, LGALS1, MT-ATP8, CDH2, KCNK12, DLC1, IRX2, P3H2, SUFU, GPR37, REST, MAP1B, GLB1L3, ANXA2, MYADM, PRKD3, SHISA2, FAM89A, FAM184A, CTSZ, RGMA, TP53I3, DDB2, HES1, EFNB2, MGST2, SP5, PERP, TCP11L1, FAM167A, SESN1, TRIM62, PIK3CB, PREX1, UTF1, CLDN11, MYCT1, ARL4D, MMP15, KRT8, ADRA2C, CHD3, AXIN2, CDC42EP4, MYCL, PHLDA1, ARL4C, PLOD2, EPHX1, UBL3, FZD8, SFRP2, ANKRD13B, BLOC1S6, PKIG, TRIML2, B4GALT1, ITM2A, TAGLN2, CCN2, FURIN, GRTP1, TNC, ST14, RAP2A, UBE2L6, PROCR, ARHGEF10L, SERPINF1, ETV1, GALNT17, KMT5A, FYTTD1, ACSS3, ARSL, MACROH2A2, SIPA1L2, SLC39A8, MAPK7, ZBTB3, HEBP2, LRRN2, HAS3, LEFTY1, ACP2, SLAIN1, DKK4, TNFAIP2, PXYLP1, RGMB, GNG4, FGF19, SLC17A9, ITGA6, COL6A2, B9D1, FNDC10, SNAI1, VAMP8, ALDH3A2, EPS8L2, TCF7, CBLC, HES3, CER1, ARC, TES, CALB1, GAL, EDIL3, PMEPA1, ECSCR, CHST8, VAT1L, PTPN14, PDZRN3, USO1, RASGRP2, LRIG3, ARMC7, LBH, CLDN4, KIT, TCHP, C1orf226, MT2A, CTSB, CDKN1A, OTX2, PIPOX, ADAMTS19, WDTC1, BICDL1, EFEMP2, ERRFI1, TERF1, EOGT, PTGR1, FOSL1, BACE2, MAGEB17, MSX2, STC2, S1PR3, PCSK9, RFLNB, JPH4, DUSP6, RNF19A, THBS2, MYLIP, C20orf96, GBX2, TMT1A, MMP17, NIN, KCNK5, ZSWIM4, NPDC1, NECTIN3, FOXA2, PDZD4, PNRC1, PPP1R15A, LHX1, ZBTB38, TMEM125, CNFN, SMAD7, FERMT1, PKDCC, CAP2, ANKRD13A, CRLF1, GMPR, LRP10, HSD11B2, TSPAN12, GSTO1, USP44, EMP3, COL13A1, NPTX2, ELK3, DKK1, JARID2, TMEM106C, ANXA3, ZIC5, KCNG1, CPT1A, PIF1, CCDC8, H1-0, PIK3R1, TMEM123, ARHGAP29, CCDC3, SALL1, LAMB1, CREB3L4, IVNS1ABP, CNMD, NODAL, KCNQ2, COL5A2, VAMP5, CXCR4, KLRG2, SPART, SERINC3, THY1, REEP4, RHPN1, MERTK, NSG1, ATP2A3, CHGA, ABHD12B, TIAM1, CBR3, BTBD17, ARHGAP23, P2RY1, LRP8, MAGED1, CCN1, MAP2K6, BTG2, ENHO, LFNG, IQSEC2, DIPK2A, EPB41L3, PRKAR2B, PPP1R1A, LZTS1, FLRT3, MYL9, SIX4, CAV1, SERPINB9, FAM222A, DPYSL2, MT1G, KDM6B, PIM2, TNNC1, PPP1R2, APLNR, MT1E, EFNA2, STIL, WLS, GNAI1, LMNA, TCF15, SLC16A13, TBC1D2, EBPL, PCNX2, JADE1, CYP26A1, GADD45B, GPR160, GAP43, PPP1R3B, FAM124A, TSPAN5, NEFL, COL5A1, MYORG, MFSD2A, TBX3, CEP55, CHST2, MMP2, NCOA4, DSP, FGFR3, PHC1, TAGLN, MEX3A, TTC9, WARS1, TSPAN18, RHBDF1, MTA3, RABGAP1L, CAVIN3, JMJD1C, EOMES, SMG6, GNG12, FN1, SERPINB1, PLP1, DUSP4, TRIM36, CST3, EGR1, PMEL, MYCN, ZFP36L2, CA11, EVX1, FGF8, RHOC, PPP1R16A, ZDHHC22, TMEM131, HAS2, SLC16A3, KEL, SEPHS1, PCOLCE, TCEAL5, DERA, PYCARD, CRIP3, PTN, TP53I11, CCND1, KAT7, SERPINB6, LINGO1, POU3F1, CUEDC1, STK32C, FBN2, H2BC12, IER3, KCNS3, PITX2, PPP2R2B, ZNF775, SHISA9, FGFR2

Column: elife-63060-supp1.xlsx-D-D_1646_with_significant_fold_changes_in_expression_in_response_to_CHIR_Genes_are_listed_alphabetically
Genes (1612): LGR4, PIP4K2A, PAK1, PHLDA2, A4GALT, H1-2, EPHB2, EGFLAM, POU5F1, RHPN2, JMJD1C, TIGAR, DOK4, SERPINE2, HUNK, RAB15, KRT18, SNAI2, ID3, MAP7D1, GDPD2, PROSER1, FAM131B, ZNF703, RASL12, PYCARD, SCARF2, C12orf75, PPL, NUAK1, UBE2L6, PWWP2A, SPART, ATCAY, RAB25, MAGI1, FRAT2, GSTO2, HEY2, PICK1, RAB13, HEXIM1, LIMS1, VAMP5, MOSPD1, PNMA8A, SOX2, ARID3B, IFT57, XYLT2, CD200, TPST2, CNFN, NECAB3, HVCN1, IGF1R, GCHFR, NINJ1, NIN, SALL3, UNC93B1, GYG2, CTH, FST, PHF10, SLIT2, USP48, AGRN, CARMIL1, CAMKV, IL13RA1, SLC2A3, ACOT7, KRTCAP3, CCNJL, MYEF2, TMEM109, CHST12, MAGEB17, CMTM3, SOCS1, ABCB10, EOMES, FCGRT, LRRC8D, NAB2, TMEM132C, BACE2, CAP2, TMT1A, GSDMD, TRAF5, MTMR1, STRA6, CLN8, COL9A3, UTF1, GPR160, SFRP2, SEMA3F, ARFGEF1, CPT1C, SKA1, ADGRB2, ARL4A, MACROH2A1, TNFRSF11B, CAPN1, MT1E, BUB1B, GABRB3, PRKAR2B, ZNF217, ECPAS, IMPA2, RMND5B, TTL, TAGLN, ANXA6, TRIM62, TLE5, LEFTY1, CYSTM1, LHX1, FSCN1, ARHGEF10L, FAM222B, RMI2, ZNF503, EZR, HACD1, RHOH, FGFR2, CNIH3, DCP1A, RAB31, NTS, KDELR3, CHST2, SEPHS1, CERS4, SELENOS, SH2D3A, ZNF770, ZNF678, TMEM125, NDRG1, TOM1L1, WDFY1, PLXND1, RAP1GAP2, KBTBD2, GPR37, ZNF580, BAMBI, HIGD1A, STOM, BLVRA, ZNF385A, KANK1, TMEM131, CPXM1, PIF1, AIF1L, TAF1A, RAPH1, PDZRN3, DCBLD1, FLNC, IGFBP2, BCR, MYO18A, COL26A1, TMEM63B, FZD7, LHPP, TOR4A, HS3ST3A1, PTP4A1, TUSC1, TRAP1, DENND1C, SOWAHC, AP1M1, WFDC2, EFNA2, ENC1, ZFP42, CCDC167, MSX2, TNRC18, UNC13B, KDM6A, PGM2, CD74, C2CD5, LRP6, MMP14, PITPNC1, CNMD, C3orf52, DSEL, ROCK2, LBH, CES2, NEK9, DPF1, KIF21B, UROD, JARID2, KLF15, RHOD, GOLPH3L, PITX2, EPS15, TUBA4A, MLXIP, AGAP3, PIK3CB, EEIG1, PLXNA2, JUN, SFN, SUCLA2, DNMT3B, OLFM2, VEZF1, CCNYL1, OTX2, ECRG4, NFKBIA, KAT7, TSPAN33, MCRIP2, PCDH10, ABCG1, PRSS8, MMP2, ARHGEF16, ABLIM1, ENPP2, SH3D19, RBM14, PLAGL1, LZTS3, NRARP, POU3F1, EPPK1, MKRN1, CD1D, MRPL40, KCNK6, COLEC12, PDLIM5, EPHX1, TBXT, LONRF1, FGF13, RIMKLB, ZNF398, LIN28A, PRNP, SCNN1A, EFNB2, IKBIP, PRSS23, SEL1L3, IRF2BPL, PIK3R1, CCDC136, JPH1, GGCT, HES6, PDPR, FAM167A, TNS3, HES7, MYCL, MATK, SALL1, CADM4, USP9X, ZMIZ2, DTNB, FAM20C, DNAJB6, CHD3, BTF3L4, TRIM71, GPC4, MAGED1, SIDT2, RBPJ, STX3, PLEKHF1, TRIB1, SLC12A2, UGT3A2, TSPAN13, ITPK1, TSPAN4, UBL7, REEP4, SEMA3A, PPM1B, DYRK3, ZNF134, HIC2, TDRP, FURIN, RDX, CXCR4, TBX3, LRRC8A, STAP2, TXLNG, ARRB2, KCTD2, CDKN1A, ZSWIM4, CSRNP2, TTC9, MCAM, DPYSL3, EPHA4, MANF, CMTM4, BCAR1, RFLNB, BTBD17, PGPEP1, PLEKHG6, ETS1, TBC1D2, FCHO1, CLUH, PTPRZ1, KCTD15, CHAC1, DTWD2, TLCD1, TFE3, TP53, GADD45A, ZBTB44, SLC38A5, CDC42EP1, MID1, KLHL7, MT1H, FAM222A, BCAT2, MYL12A, SHISA9, ARL4D, MIXL1, COL6A2, PROM1, CANT1, SPON1, NOTUM, CCN2, COL13A1, ARID3A, MCOLN3, CRABP1, KLRG2, S100A16, SYNGAP1, EPCAM, B3GNT7, RAB38, SOX3, SIPA1L2, IGF2BP3, SKAP2, SPPL2A, SFXN5, ARHGAP45, C21orf91, ATP1A3, SLC44A1, LRRN1, NRSN2, FOXA3, TBL2, ANAPC4, PACS2, IER2, CHST9, AKAP12, DLC1, PVR, TMEM74B, RP9, PLCB3, TCHP, DBNDD1, TMEM141, MPP1, EMB, HDDC2, NANOGP8, MYCN, EDIL3, TRIML2, GPC3, MVK, FMOD, MYH14, RASSF7, CYP26A1, VWCE, L1TD1, CCDC8, ETV6, WNT8A, RGMB, CHST7, TUBA1A, SAP30L, ADD2, TLE4, MYL7, MBTD1, KAZN, CAMK2G, CAVIN1, NECTIN1, PLXNB1, TTLL12, PTPN14, NLK, NREP, LRIG1, PTGIS, PPFIBP1, STK32C, NSG1, DAPK1, LSR, GAD1, TUBB2B, CACHD1, PCOLCE2, SLC16A3, MATN3, CER1, GRB10, ABCD1, EPB41L3, APLNR, ABHD4, PALD1, KANK2, SOX4, KDR, MAP1B, SLC25A23, HES3, SH3GLB2, MIMS2, PCDH1, GRIK5, TMBIM1, NXN, SLC7A5, GATA4, PPP1R2, MYLIP, RALB, EGR1, FRMD8, FBLN2, PPM1J, RASGRP2, GULP1, PHLPP1, DHCR24, ITGA5, TYRO3, NIPSNAP1, SORT1, DUSP16, CHST14, ZC3H4, COMMD7, RTN4R, ZWINT, F11R, TSPAN18, MPG, WSCD1, SOCS3, PLEKHO1, IPO8, LZTS1, CARHSP1, PDLIM7, NUP210, EPS8L2, AMFR, CLDN7, KITLG, DYNC1LI1, AP1S2, KCTD17, GPAM, CBLN1, TMEM243, BMP4, MTCL1, ROBO1, TWSG1, PDGFA, SERPINB6, CTDSP1, TMEM54, RGS2, AP3B2, ODF2, TCF7, ZCCHC12, TCF7L1, MAP1S, ITGA3, IDO1, HOXB1, ODC1, PFKM, MYORG, COL4A2, CALB1, RNF19A, HLA-DOA, S100A11, STIL, JUNB, OLFM1, MFAP4, DKK4, ID2, ADA2, FZD8, S100A4, INPPL1, LAD1, MREG, DIRAS1, EPRS1, WNT3, RAI1, PHLDB2, HYCC1, DIPK2A, STEAP3, CDH3, NAP1L3, PDK3, FAM120B, MTPN, TIMCC, MICAL1, TFDP2, GNB4, SFT2D2, SPRY1, JPH3, EMILIN2, PRKCD, RAB17, PKN1, DDAH1, MTMR12, GPR3, GSTT1, ARHGAP23, MAPKAPK2, TNNC1, ZBTB12, SAPCD2, RARG, MYO1E, FBLL1, RBM47, SERINC5, PDPN, SRGAP2B, STOX2, INA, COLGALT1, FLT1, WDFY3, FAM111B, MRC2, SPATS2L, SNURF, FAM219A, DEDD2, HAND1, CACNG7, PARP1, PODXL, ZFP36L1, TMSB4X, SOX9, RABGAP1L, TESMIN, POGLUT3, SLC38A2, SRGAP2, EFS, UNC13A, FBXL15, IQGAP2, RBPMS2, FBXL14, KCNQ2, PPP1R3B, NEDD9, FLNB, EVX1, NOTCH1, VANGL1, PCNX2, HCFC1R1, CCDC85C, CKAP4, PINK1, MARCKS, RPRM, PPP1R15A, RREB1, ZNF512B, BCOR, RNF122, PAM, GDAP1, KIT, BMPR1A, AKT1, BCAR3, CHGA, NBEAL2, CRLF1, SULF2, PTPN6, FAM124A, MGST1, AHDC1, DRAXIN, SLC25A32, PPP2R2B, PCSK9, SCAMP5, RBM15, GYPC, HOXD1, NKD1, LARGE1, TERF2IP, DAB1, ANP32B, MEST, FNDC10, CBR1, B4GALT1, HMOX1, RAI14, IGFBP4, NRP1, LARP7, TMEM181, HMGN5, MAP3K21, PCOLCE, ZMYM3, HAPLN1, DERA, MCM5, POLR1B, COL1A1, AK4, ACHE, PTMS, KLF6, GCLC, PTPRF, DUSP4, SYNGR3, FKBP5, FBRS, ZC3HAV1, IRX2, EIF2AK4, GLDC, CYB5A, ADAM19, MAPKAPK3, FGF17, TGIF2, TPD52, RAB11FIP1, MDFIC, FN1, ANGPTL2, HESX1, CD9, TM7SF2, EPHA1, LMO2, ZMYND8, JAM3, C1GALT1, FBXO2, MYO1B, SIPA1, NIPA1, LGALS3BP, PELI2, CD320, SOX13, NFKB2, SNAPC3, ISG15, TEK, PRMT2IP, GPR176, CHST8, PTAR1, FGFR1, ITGA6, APCDD1, CCND3, SMYD2, SPINT1, ZMIZ1, HPDL, TCEAL3, RHOB, MAN1A1, BCL2L1, LPIN1, ARPC2, RPP25, FOXD3, WNT3A, CLDN4, SERPINB9, SMPDL3B, TMC6, GPM6B, SHISAL2B, PHACTR2, MACF1, FHDC1, NLN, SNAI1, MGST2, TMEM123, GJA1, ABHD12B, CROCC, LINGO1, MCCC2, TENT5B, TIMP2, GPR143, EPHA2, GDF3, IFI16, PARVB, SYNGR1, MME, SPTAN1, NUDT4, USP28, VCL, ZNF696, SLC25A24, FOXN3, GNG4, EMP3, TEAD4, MFGE8, PYGL, EFEMP1, SLC35F6, PTGES2, GLI2, FYN, FDXR, CTSK, RHBDF1, LMBRD1, DAP, SLC16A13, CITED4, DKK1, ZNF101, MAP4K4, MARVELD3, LAMB1, CLIP2, TGFB1, ZNF462, RXRB, AUTS2, CTPS2, MAPK8IP1, VCAN, WDR54, HS6ST1, PKM, RAPGEF1, CMAS, COL5A2, SALL2, RASA3, TTC3, ZDHHC18, MESP1, ZFP64, NICOL1, GFPT2, CCDC3, SERTAD3, NEDD4L, UCHL1, ADM, HOXB3, SMC6, LARS1, PAWR, TRAM2, COQ8A, DSP, SAT1, PRAG1, PTPRG, F2RL1, SACK1G, ZIC3, ADAMTS1, INPP4A, FKBP14, LITAF, LLGL2, BST2, HSD17B7, ANKRD33B, RASL11B, NANOG, DPPA4, GSC, MYC, TMEM47, ECSCR, BHLHE40, ITGA7, GSTO1, MSH2, FGF8, INTS3, STC2, MERTK, AFAP1L2, MTA2, SPTBN1, CFAP95, DACT1, KRT19, CUEDC1, VIM, SERPING1, NLGN4X, DLL1, PLA2G3, CACNA1H, ACSS3, VWA2, SLC7A3, HAPLN3, TAGLN2, USP44, TNFRSF10D, TRIM36, SERPINB1, PLEKHG3, GPRC5B, BEX2, DPY19L1, MT2A, TBX6, MYSM1, STXBP1, SEC14L1, TEAD1, IMPA1, KLHDC7A, HAS2, CALCR, RHOU, ADGRL1, PSME1, GALNT14, SLC22A17, LRRC58, CREB3L4, TPM1, WNK2, PCYT1B, TMEM98, QPCT, MOAP1, RIMS4, SNX1, DDIT4, DEAF1, LEFTY2, SEMA4B, ACSS2, AMIGO2, FAM174B, EEF1A2, ARHGAP22, FDX1, TMEM126A, ENHO, TST, FADS1, GREB1, P2RY1, LRIG3, TMEM120A, ELL2, SESN1, H2BC11, PIAS3, KDF1, NFE2L3, SPARC, GOPC, LRRC41, B3GAT1, STRBP, MAP7, ACTR5, SH2B2, BICDL1, GPX7, RNF19B, S1PR3, LRP10, CXXC5, KIF26A, NOTCH3, SDC4, LRRC3, ARSL, REST, KLF5, RFK, RAB11FIP4, GCA, WDFY2, SCGB3A2, EMILIN1, LIMA1, SLC25A4, NPDC1, CGN, PRKD3, FGF19, ELK3, MACROH2A2, SERPINF1, PALM, APBB1, LMO4, BGN, AOPEP, CARD11, SCG3, PSAT1, GAP43, ACO1, LDAF1, SFRP1, CRABP2, CDX1, FOXC1, PDK1, CASP6, CDK18, AMOTL1, YRDC, BCL7C, SLC35F2, AXIN2, H1-0, RHPN1, FGF4, HSD11B2, H2BC12, LIPG, PMEPA1, ERVMER34-1, MSGN1, PHLDB1, P3H2, MMP25, NECTIN3, ASXL1, FOSL1, AKAP1, ROR1, ASS1, RTL6, STX6, FLRT3, MTA3, GRID2, SEC24D, SYNGR2, GRTP1, H2BC9, MPP2, VAMP8, KCNS3, ALDH2, ERBB3, ZNF608, SAP30, AASS, DUSP6, MAD2L2, TAGLN3, PGBD5, SLC17A9, CNTFR, AXL, IQSEC2, SPCS3, TSNARE1, DUSP5, TRIM2, PKDCC, SDC3, SEMA6A, HSD17B11, ST6GALNAC4, ROR2, PIPOX, ZHX2, COL6A1, BTG2, CA11, CENPW, SETD6, IGSF3, N4BP3, EDNRB, ZNF721, DSC2, COL1A2, ACTA1, NEFM, MX2, VSIG10, MCU, KMT5C, SORL1, FGF2, VBP1, HMGB3, HAS3, CYFIP2, PAQR8, CPT1A, SP6, NDUFAF6, CHML, VASN, NOCT, CDH2, UGP2, TUBB2A, KBTBD8, CRIP3, CBFB, CEMIP2, ERBB2, PMEL, ZBTB3, FZD10, CDH1, CAPN5, NFU1, SHISA6, ZFP62, DNPEP, CXCL12, IL17RD, TNFRSF8, ST14, EOGT, ZFYVE16, CAMSAP3, RFX1, IFITM1, KHDRBS3, CAVIN3, ABCD3, ARL4C, SEMA6B, KDM4A, ACSF2, PSIP1, GMPR, RND2, RAP2A, FABP5, COL5A1, GBX2, MACROD1, DLL3, TP53I13, BAZ1A, RGS16, LHFPL2, TSPO, FERMT1, AGPAT2, JADE1, VRTN, LRRC20, POFUT1, ARHGAP4, TTC39C, SERINC2, ZNF202, DKK3, FBXO17, RBP1, NCOR2, PTGR1, CELSR2, FGF18, THBS2, ISYNA1, RNF24, PGM1, RBPMS, FOXO4, BBLN, ZNF516, RARRES2, SLCO2A1, DCLK1, COX7C, SIGIRR, TET1, ITM2A, PCMTD2, CDKN1C, ZIC2, IER5, STK38L, CGNL1, CAV1, NUDT14, PTBP2, BLOC1S6, MINK1, NFE2, EPOP, PRKAR1B, FBN2, TRIM24, KCNG1, TNFRSF21, NPTX2, NHERF2, NECAP2, FOXP4, MMP17, POMGNT1, LEF1, LFNG, PCDH18, SAMHD1, GCNT2, PKIG, ESRP2, JUP, ZNF775, AP1M2, ANXA3, SLC39A8, ETV5, FZD5, FAM162A, PLAAT3, ZDHHC22, GPT2, ZSCAN2, TCF4, GAL, LRRN2, ARVCF, VENTX, SSBP3, IFITM2, BCAS4, ATP1A2, THYN1, PCBP4, BMP2, WLS, PLPP1, ZSCAN10, EPHX3, ASPHD1, CFL2, PLS3, OTUD6B, SEPTIN3, GRM4, PTGFRN, CORO1C, MAP2K6, ZNF219, MEX3B, MAL2, PLPPR3, PYGB, CBR3, VASH2, CYP1B1, SLC7A11, TTC39B, L2HGDH, B9D1, L1CAM, CRB3, CNTNAP2, SHF, ANKRD28, NATD1, EFNA4, DNAJC15, HK1, ARHGAP29, LRATD2, UNG, IER3, INSYN1, BCL6B, CLDN6, ANOS1, RGMA, ATP2A3, PODXL2, NTN1, SNCG, WARS1, AMOTL2, ARHGEF19, CENPE, PHC1, KCNH2, PTK7, MYL9, CRIPTO, POMGNT2, FRMD4A, SEMA4D, MSX1, CTSB, FGFRL1, CLU, LARGE2, ZNF423, UPP1, GSR, URAD, BCL9L, GATA6, FZD2, RHOT1, CBLC, PRKX, BID, CLDN10, TLNRD1, EFNB1, MLX, TAC1, CHCHD6, TCF15, CYP2S1, NEFL, MB21D2, SBK1, NEU1, NME3, VAT1L, GGT1, PKP2, PTN, PNPLA6, TM9SF4, ARAP3, CASP3, CDX4, SEC11C, SLAIN1, BAG3, FKBP9, VLDLR, VGLL4, SOX15, ZIC5, MT1F, DNMT3A, ADAMTS19, HSPA2, SLC39A10, FOXB1, SMAD7, RRAS2, HEBP1, MDN1, RTN3, TTC29, DTX4, MEIS3, CDCA7L, HOOK2, RNPEP, GRB7, CAPN2, TERF1, DAD1, C6orf132, LRRC4, PMAIP1, NIPA2, TRDN, FSTL1, SALL4, FGFBP3, ESRP1, PLPP3, HLTF, NHERF1, CDA, ADAMTSL2, RAB20, KDM6B, SERINC3, MKNK2, FAM53B, JUND, RSPO3, IRS1, LAMB2, PEBP1, ARRB1, LRFN4, MT1G, CCND1, CDX2, ZNF385C, AJUBA, FABP3, TMEM59, SLF2, B4GALT6, PHC2, SYT6, AUH, SYNE4, TCEAL5, RAP2B, PLP1, WWC1, MYDGF, ZNF589, LDB2, CSK, PPP1R10, OAZ2, TCF7L2, OCIAD2, BOK, UNC5B, TES, PDZD4, WNT5A, RASGRP1, SIMC1, TSPAN12, POLR3G, CMKLR1, LCK, RND3, NAT14, FAM89A, JPH4, SHISA2, TLE1, AIP, NKX1-2, MEPCE, NODAL, EPS8L1, EVA1B, METTL26, TSPAN5, NSMCE1, GALNT7, SPINT2, EIF4A2, CDH11, VAMP3, PLPP2, TMEM106C, P3H1, TYMS, LAMC3, FNDC3A, ABR, ADRA2C, ELFN1, TNFAIP2, SOCS2, FHOD1, STMN3, PBX1, SAV1, SPRED2, MAP3K1, PRXL2B, ANXA2, ETV1, SCYL1, OSTF1, ITPR3, SESN3, SLC12A4, CLDN11, FOXO1, HLA-E, CDC42EP4, NET1, PLK2, NUDT15, ARF1, DAG1, ARC, PFKFB4, LGALS1, HS3ST3B1, VSNL1, GNAI1, PLCXD1, RASL10B, ANKRD27, FECH, ACSL4, ERVH48-1, GABBR1, TMEM185B, PRDM14, WNT5B, PIM2, KIF1A, BEND4, BCAM, STT3B, TP53I3, NCKIPSD, FAM241B, KIF21A, PHLDA1, CDC37L1, SLC29A1, ITPRID2, ALDH3A2, PLOD2, PKP3, TSTD1, INTS6, DPYSL2, DNAJB11, UAP1, BPNT2, ANKRD13A, MSANTD4, IGSF9, UBALD2, BEND3, EFEMP2, FAHD2B, KMT5A, PPM1H, BTG3, RESF1, FAM117A, AK3, LRRC45, RNF5, PPP1R9B, CCN1, PALM3, APOE, CABLES1, TLE3, RCN1, LIX1, PRTG, PPP1R14C, TRNP1, LRBA, CNKSR3, TSEN15, NMRK2, BRSK2, SLC2A6, BPTF, SUFU, IGLON5, TAFA5, GAL3ST3, GLTP, THY1, GDE1, CA2, ENO2, CLSTN3, HOXA1, KCNK5, AMT, PLAGL2, ACAD8, WWP1, TMEM131L, CITED2, PIM1, NABP2, VAMP7, CITED1, NSDHL, B3GALT6, PPP1R16A, IGSF8, TM7SF3, LGR5, GSPT2, PREX1, SP8, GSE1, TMEM63A, SPAST, MFSD2A, TIAM1, SKIL, FOXH1, KIFC3, HES1, TSKU, ANKRD13B, MXD4, GLB1L3, GNG12, DENND5A, DTX2, CRYBB1, ERRFI1, PCYT2, BLCAP, TP53I11, CCDC112, TERT, HOOK1, CDH24, FAAH, BNIP3, VPS54, ZEB2, FBXW7, FXR2, ZBTB38, TNFRSF12A, PXYLP1, AADAT, TENM3, TRIP6, TYW2, GALNT17, RHOC, SEMA7A, C1orf226, SLC7A14, USO1, TJP2, SP5, ID1, IMPDH1, SLC7A8

Column: elife-63060-supp1.xlsx-E-E_428_genes_overlapping_in_F7L6_and_Wnt3a_treatments_with_significant_fold_changes_in_expression_Genes_are_listed_alphabetically
Genes (416): APCDD1, VANGL1, TUBB2B, STMN3, SLIT2, SMAD7, SUCLA2, B9D1, ARAP3, CAP2, THBS2, PTPN14, TBL2, CXCR4, AUTS2, GPR37, MIXL1, MYLIP, GAL, CDH2, BEND4, NLGN4X, GNG12, CNIH3, BACE2, GLS, ACADSB, TERF1, TNRC18, CHAC1, GDF3, BICDL1, GPR176, TMEM123, CER1, TNNC1, SOX17, CNFN, CEMIP2, ATCAY, ATP1A3, IFITM1, ANKRD13A, SOX9, CBLN1, ZHX2, CAMKV, DAB1, KITLG, RABGAP1L, B3GNT7, FGF8, CLMP, SLC16A13, SFN, KIF21B, FAM167A, COL6A1, ERBB2, JUN, HAS2, FOSL1, ADM, FGF17, CNMD, TMEM106C, RAB38, ARHGEF10L, AADAT, POU3F1, NATD1, NFKBIA, FDXR, CPXM1, TENT5B, DUSP6, DIPK2A, ARRB1, DCLK1, NIPA1, AP3B2, GMPR, DNMT3B, EGR1, RNF19A, PCDH18, KLHDC7A, KEL, VAMP8, F2RL1, GPR160, ITGA6, TMT1A, ZNF398, DPYSL3, KIFC3, CHGA, CDC42EP1, EOMES, ZBTB3, SEPHS1, COL1A2, PALM, DKK4, ACHE, SERPINB1, DTWD2, FAM184A, KCNK5, MYL9, PPP1R1A, KLF5, USP44, KCNK12, NUAK1, EOGT, RPRM, BMP2, TNFAIP2, PLXNA2, EFNB1, FLNC, PIK3R1, USO1, ALDH3A2, ZDHHC22, ANKRD13B, MYORG, FAM124A, ZNF775, PINK1, CALCR, ARL4D, MMP2, AXIN2, PLPP3, PCDH1, TSPAN12, ELL2, ERRFI1, ANKRD33B, CST1, CCDC167, FBN2, REEP4, EPOP, TGFB1, RAB32, LRRN2, LEFTY1, JPH4, SLC7A5, ITPK1, KCNG1, JMJD1C, JARID2, ANXA2, PPP2R2B, MRC2, MID1, PCNX2, ZIC5, GAD1, LFNG, ARL4A, MEIS3, SLC29A1, TCHP, MAP1B, EPHA2, RAB20, LAMB1, CDKN1A, CELSR2, GDPD2, PRKX, ARC, PLAAT3, CCDC90B, LRIG3, H1-0, SLC7A3, EIF2AK4, GSC, S1PR3, MACROH2A2, BNIP3, LEFTY2, WNT3, NPTX2, FLRT3, HES1, ZIC3, MYL7, ATP2A3, NOCT, CCN2, CHST7, TUBB2A, ID2, RFLNB, TSPAN18, CDA, MFAP4, ADRA2C, SHISAL2B, NEFL, RAP2A, BCAR3, ARSL, SERPINB6, SMPDL3B, WLS, QPCT, RHBDF1, NSG1, CCKBR, CD1D, SERPINB9, NEFM, ACSS3, FAM89A, CALB1, DSEL, PRDM14, ABCD1, SP8, SIPA1L2, PPP1R3B, PLAC9, P3H2, MERTK, FHL1, LINGO1, PLOD2, SP5, ITGA5, ID1, SERPINE2, POLR3G, DUSP4, SLC7A8, PIM2, PMEPA1, AMOTL1, DKK1, MYCN, HAPLN3, ACTA1, TMEM125, FGFBP3, GAP43, SERINC5, PDK1, TAGLN2, CCDC3, CHFR, TES, CPE, NTS, KHDRBS3, ANXA3, MFGE8, LRRC3, HEBP2, JADE1, EPHA4, MT1G, AASS, SFRP1, PCDH10, KAT7, PERP, H2BC12, RHOB, SMYD2, ATP1A2, RNF122, IER3, SHISA2, MYCT1, RND3, WARS1, MAGEB17, NKX1-2, ARHGAP29, APLNR, SOX3, TBXT, PIPOX, LHX1, IFITM3, CLDN11, MT1H, FBXL14, CNKSR3, COL6A2, SALL3, ARHGAP23, HLA-DOA, RPP25, COL13A1, PODXL, MATN3, RBBP7, FST, FGF4, FNDC10, PRKAR2B, GATA6, MGST2, CA2, ARHGAP40, HESX1, NFU1, SPART, NECTIN3, RHOU, CORO2A, NUDT15, EPB41L3, PREX1, FOXA2, PGM1, PPP1R16A, FZD8, PHLDA3, RARRES2, NXN, LRP8, GSTO1, HAS3, TRIML2, HSD11B2, RASGRP2, PDZRN3, SLC39A8, PCSK9, RASL11B, DACT1, CBR3, FOXB1, COL5A1, MOSPD1, SALL2, AMOTL2, FOXO1, NODAL, HMOX1, TTC39C, CRIP3, RHPN1, PPM1B, IL13RA1, VAMP5, LRRN1, THY1, CRABP2, COL5A2, CPT1A, SAMHD1, STOX2, FAM174B, IQSEC2, ADAMTS1, ROR2, CAV1, CHST8, GPM6B, DDB2, PHLDA2, CYP26A1, CACNG7, ENTREP1, SULF2, TLE1, PMAIP1, FKBP9, CPT1C, MSI1, CAVIN3, TAGLN, PIK3CB, TNC, PXYLP1, CNTNAP2, TP53I11, NTN1, SERPINF1, MAPK7, PLSCR1, UTF1, DSP, RBP1, PDZD4, HAGHL, MT2A, PGBD5, ADAM19, BTG2, RGMB, TRIM36, ARL4C, PHC1, LGALS1, IDO1, ENC1, PKDCC, HES3, MT1F, OTX2, TTC39B, GADD45B, BTBD17, TBC1D2, TUSC1
